Source: Rummagene, which extracts columns of genes from supplementary tables. Genes are given as human symbols even where the study used another organism, and not in the table's order.

Genes (38): REXO4, DDX27, MKI67, UTP18, EIF2S2, USP36, GLE1, MRTO4, NOL8, RRS1, KRI1, BMS1, RBM28, RSL24D1, SRSF9, NIFK, DDX24, SURF6, PHF6, PWP1, SUPT16H, RAE1, UBE2N, RBM34, CCDC86, ZNF280C, NUSAP1, EBNA1BP2, SMC2, NAT10, RSL1D1, SMARCA5, TOP2A, DDX54, NAA10, MRPS31, DDX56, NKRF
Column: 42003_2025_9385_MOESM4_ESM.xlsx-Supplementary_table_1_2-Gene_name; 42003_2025_9385_MOESM4_ESM.xlsx-Supplementary_table_1-Gene_name

Genes (2019): GRIA4, LIMCH1, FMR1, TCP1, BZW1, KIF5A, SLC25A6, TAF7, ZMYM1, DIAPH2, CHST14, COL2A1, COG1, RPS26, MRPL15, SRRT, IQGAP1, MAP7D3, MBD3, PHAX, CRACD, CPNE1, MRPS25, ANKRD26, MYL1, CCDC66, SLK, RB1, PRDX2, CCDC38, SNRPC, RPS2, HADHB, ZMAT2, SH3PXD2B, NUMA1, MTA2, QSER1, ZNF232, MAP1A, ADRM1, MSANTD2, DCTN4, C9orf78, DHX36, TRA2B, CSTF2, DDX20, XIAP, DUT, PUF60, SUPT4H1, PLCH2, ATP5F1A, LSM12, TUBA1C, ASAP2, SF3A3, DPYSL2, SF1, FTSJ3, GPS1, FAM184B, EPS15L1, SCML2, HNRNPLL, TNRC6C, SLMAP, VPS26A, POM121, DCTN1, EIF3J, TIMM50, GSDMB, RPRD1B, ZFYVE16, EIF3C, SRPK1, IK, GNL3L, PASK, TACC2, NOS2, REPIN1, CACNA1F, RBM27, POLD1, CALR, HINT1, SNRPB, MRPL43, DYNC1LI1, NUDC, C1QBP, PPP1R12A, RPL7A, LANCL1, SON, STRAP, TRIM42, PRMT5, GPATCH4, SLC25A10, WDR12, ZNF207, SCAF4, HDGFL2, HNRNPC, WDR70, GPI, SMARCC2, KPNA3, NT5DC1, CNN2, SMN1, CDC42, CARS2, GART, FANCI, HNRNPF, UBLCP1, CDKN2A, DLGAP5, UBTF, KEAP1, BABAM1, MCCC1, KDM2B, PCNP, MSI2, RNF2, SYF2, NSUN2, CAMK2D, MOV10, ARF4, DOCK7, SMC1A, DDX27, FLNA, ZFHX4, HSP90AA1, INCENP, RPL37A, FSAF1, RBBP4, UBR4, ZNF217, MORC2, AIMP1, UTP18, AFF4, RBBP6, TRIM29, PC, URI1, C1orf35, PARP4, CENPC, RBM10, CDC5L, EBNA1BP2, NCOR1, YBX1, ZNF503, ELOA, THRAP3, LENG8, ZC3H18, EEF1E1, HP1BP3, RPLP0, POLH, AHCTF1, SFSWAP, RDX, MCRIP1, PRRC2A, GATAD2B, ERAL1, IGSF22, NPLOC4, RAB21, CHD4, ZMYND8, DYNC1H1, RRP1, POLR3E, SAP30BP, FARSB, NUP58, SMC2, PDCL, KAT14, ACSL3, ZNF146, PPIAL4A, RSL1D1, MYH10, SH3KBP1, MRPS27, PIGK, MBIP, MRPS7, APOB, ILF3, SKIC2, EPS15, DDX18, RAD50, FAT2, CPSF3, CDC27, NSD2, RAD54B, CCT3, RHOT2, RPL36A, CYFIP2, RPS23, HOXC5, MAGOH, NUP98, CALU, GPR37, KDM1A, DDX5, PPP4C, NCOR2, ACOT1, COPB1, CDC37, ACTBL2, CACUL1, XRCC5, CRYBG3, EIF4A1, SKP1, TTC28, TANGO6, PSMC2, IGF2BP3, TNPO1, JHY, CSNK2A2, IGF2R, DPYSL5, ANK3, MTREX, VARS1, PSMA7, YARS1, MRPS26, GTF2I, ZZZ3, BTG3, NTN1, CNBP, POM121C, WDR46, KRT14, WDR7, PLD1, RPS9, BAZ2A, ETF1, BAG3, COTL1, MRPS35, ABO, TOP2B, CCDC18, KRT9, DIS3, STIP1, SFXN1, BCAS2, TRIM50, SNRPD2, LARP1, PSMD1, PFDN2, PRPF40A, RPS14, EIF2A, NOPCHAP1, CKAP5, DYNLRB2, POLDIP3, SUMO1, UGT1A5, TPI1, PTPN1, EHBP1, PNN, ARHGAP21, SNRPA1, EIF5, TPX2, NUP188, GTF3C5, PGAM2, CCT4, MCM4, MRPS18B, GAPVD1, PHEX, SSR3, MTA1, MPDZ, DNAJC17, SQSTM1, RSBN1L, CCP110, SAP18, DDX52, ZNF598, NUMB, SSR4, PHF21B, EEF1B2, PRMT1, DPF2, LARP7, NCK1, CFDP1, TLE3, MYO9B, SLC4A1AP, LIMD1, YTHDF3, KLHL2, PPIL4, SMARCC1, SART3, CAPRIN1, JPT1, SNRNP40, BUB1B, RABL6, POLQ, H3C15, NHLRC2, ABI1, RPS4X, SRPK2, DNMT1, UNC13A, CSTPP1, ORC2, ABCF2, ARID2, NAMPT, MARK3, HSPA1B, OBI1, ZNF154, MADD, KPNB1, PDCL3, SMARCE1, SIK2, ZC3H11A, SF3B4, PPP6R1, TLE5, ZNF485, SDE2, CHTOP, MCAM, STRBP, MTHFD1, CUX1, KRR1, PPP1CB, NUDT5, ADD1, SF3B3, PSMA2, HMGB1, EIF4H, DDX1, SNRPD3, CCDC138, CLTC, UBE2N, LEO1, PPIG, KHSRP, LARP1B, BUB3, PAXBP1, ACOT9, TBCB, CFAP74, LYAR, LYPLA2, RPL17, G3BP2, PLEKHA5, CYFIP1, NUP93, DAP3, CDK13, MRPS14, HRNR, CANX, GAPDH, PPM1F, SNRPA, RRAGC, PRDX1, WASHC2C, HIRA, H2BC11, ATXN2, CNOT2, HUWE1, LUC7L, MYCBP2, ACIN1, PSMD4, SF3A2, RSF1, RPS27, IRF2BP2, DDX17, MRPL13, CAD, MDM4, PRSS1, SEPTIN11, NAA50, SPDL1, CCDC81, EIF4E2, CLTA, RPL28, EXOSC10, EFTUD2, SLC2A1, TPM3, NOP56, MYBBP1A, RANGAP1, GNPTAB, PLK1, TUBA1A, PYCR3, MAP3K13, PPP2R5A, DDOST, TFG, ZBBX, VSX1, UTY, MED1, DNAJC9, LRRFIP1, RPL12, TUBB4A, LSM11, RAB5C, ATF7IP, POLR1G, DMAP1, HSP90AB1, EIF3F, CNOT12, NME2, RBM26, VCP, EIF4A3, AHNAK, PTK2, MED17, UPRT, SNRPE, PPP4R3A, EFCAB7, QRICH1, SUGT1, RPS15A, PABPN1, TPM4, BASP1, SDCBP, DPYSL3, ZC3H7B, ZNF883, ANKRD63, MYH9, HNRNPAB, PLXNA3, CCDC6, HDLBP, CCNK, GBF1, CMTR1, BLM, RPL6, DCAF5, ALYREF, ATP2B1, MACF1, ZNF181, CARF, SNX1, ELP6, GGCX, SYAP1, DDX6, PSIP1, CNTLN, PASD1, PBRM1, PSMC4, KIF2A, FAM120A, PGRMC2, EIF3A, AREL1, GLIS1, PRKCI, LIN54, MYL6, PFKL, CIT, ATAD5, SATB1, UBXN1, PFKP, TRMT112, HSPA4L, CWF19L1, RYR1, MAZ, NFKBIE, ZNF326, H2AC12, SPR, YME1L1, COL9A1, PPIL3, COPS3, LSM8, WRN, RBM34, TPR, DDX19A, TP53BP1, CCDC43, CAPZA1, DDX39A, AKAP12, ZBTB33, MDN1, ADD3, PRKDC, EZR, DHX9, EIF5B, NOC3L, MDC1, RPL4, TATDN3, MRPS22, DCAF7, HNRNPH1, PRPF38A, MCM3, ZRANB2, NME8, ZC3H12B, NUP214, CCT6B, PWP2, SYMPK, TMTC3, ZNF318, VBP1, PPP1CA, MRTO4, PRRC2B, TRIOBP, BOD1L1, OSBPL8, KARS1, ATL2, PDLIM1, EFHD2, GPATCH8, RPS27A, ZNF512B, MECP2, TECR, HNRNPL, RPL27, ADSL, ASF1A, LTV1, DOCK5, PMS2, RUVBL1, KNL1, GTF3C3, SSB, MTOR, TLN1, POLD2, TUBB4B, WDR44, GPATCH1, EMSY, MRPL58, FRA10AC1, U2AF2, CAMSAP1, ERC1, CFL1, EIF6, KIF2C, ATP5F1B, AP2M1, MED13, ANHX, VAPA, ASPH, NLRC5, LMNB1, GIGYF1, CEP85, NPM1, SIRT1, RANBP1, H2BC12, BRF1, WDR5, MAGED1, CWC27, ARHGDIA, POLR2A, NOX5, G3BP1, SRSF1, FAM13A, PAPOLA, MATR3, NUCLEOLIN, CFAP46, SAR1A, SAFB2, PPIL1, CEP170, RPS15, MTF2, DDX21, PAF1, DLST, RPS11, PARD3, IPO4, EEF1D, HDAC3, RAI14, SMC3, SMAP1, PSME3IP1, NUSAP1, UBE2D3, KIAA1143, WAPL, RABEP2, NEB, SMC4, RBM28, ACTC1, TASOR, BPTF, ZMYM4, DYRK1B, TARS1, MBD2, UBE2O, HTATSF1, NUP54, HNRNPA3, PAAF1, RAD21, DNAH5, ACTR10, WARS1, CSNK2A1, PSMA1, KRT10, H1-4, OSBPL2, H2AZ1, PRMT9, SEPTIN7, KIF5B, DYNLL1, AGBL3, RBM33, ASH1L, SART1, RSPH10B2, SPTBN1, SF3B2, ZC3HAV1, NID2, MAJIN, MFAP1, GTF2H1, TUBGCP5, ADAMTS15, VAV2, RALY, USP7, LBR, TRAFD1, HEATR5B, CORO1C, SETD1A, ESYT2, RPAP3, WDR33, MSN, TRIM28, SYNRG, CCDC86, LRP8, PUS7, CASC3, COPA, UBE2E1, MAP3K14, ZNF280C, CNOT3, CARMIL1, TAF1, ZFP91, MAPRE1, AUTS2, RNPS1, PSMC5, BIRC6, KPNA6, RING1, DDX54, CCAR2, CIC, WDR43, BBS9, DYNC1I2, MCRIP2, PPP2CB, IGBP1, EIF3B, RPLP1, RRP12, DNTTIP2, STT3B, RBX1, AGPAT1, MKI67, RPLP2, ARFGEF1, H2BC17, MYO6, RRBP1, IARS1, RPA2, ARF5, NR3C1, SSRP1, SMARCD2, MCM3AP, KNOP1, BTF3, SRP68, ZC3H15, LIG1, SYNCRIP, LLPH, CALD1, TSNAX, ARHGEF1, RPL5, CLTB, MAP4K4, KMT2A, FARP1, SRPRB, CPSF6, MEPCE, HAUS6, GLYCTK, RB1CC1, RCL1, TBC1D5, ILKAP, CDC123, POLA2, TMC5, FYTTD1, HNRNPA1, KPNA4, EIF3D, MRPL14, SLC16A1, ZC3H14, TPD52, RPS20, PDGFRA, STAT3, PRUNE1, REV1, SKIC3, PTPN11, NOP16, EIF4B, RARS1, RPL7, USP16, MIS18A, CTCF, KCMF1, PCSK6, SERBP1, CNN3, U2AF1, H3C1, MSH3, CD2AP, RPL7L1, ABRAXAS2, DHX37, KPNA2, AKAP1, VTA1, COPG2, MBD4, PDAP1, HNRNPUL1, RABL3, VCPIP1, JADE2, USP9X, ALB, ARFGAP1, DNAJB8, IPMK, CIZ1, HMG20A, PCBP2, TOX4, YY1AP1, TAF15, MCCC2, AAR2, SMNDC1, MAT2A, RRS1, RBM17, CUEDC2, PDIA6, MRPS11, CCDC124, FNBP1L, LSM14A, HCLS1, SRCAP, HSPD1, ELOC, ZWILCH, DNAJB6, TOP1, CBX3, HLCS, ST14, GLYR1, XRN1, CXXC1, PAWR, ZMYM3, DNAH17, COPS9, ATG2B, ATP2A2, EPB41L3, PYM1, ZYX, NSRP1, PTPRJ, TWF1, BCOR, TRIO, TAF4, STS, SPAG9, LRWD1, CTDP1, SEC23IP, AHCY, RAB1A, GRAMD1A, NKRF, BLTP3B, SRSF9, PLIN3, NUP107, ZNF527, DNAH14, RAB13, EEF2, RAE1, MRPL24, CHORDC1, DHX35, TRAPPC10, TJP1, MRPL28, RPL10A, NIP7, CRMP1, BMS1, PCM1, TAF10, GOLM2, UNK, ARF3, AKT2, KRT82, NELFE, RPAP1, ATP2B3, COPE, NUP155, ANKRD17, RBMX, RBM22, KIAA1671, IGF2BP1, HNRNPD, DOCK1, CHMP5, ESF1, WIPI2, SLFN14, EML4, SRP72, BAG2, TRMT1L, DHX30, CNOT1, SIGLEC16, EIF4G1, WBP11, PFDN5, FAM107B, TOE1, THOC6, RPL27A, ZSCAN18, PPM1E, SRSF2, PSMC1, RPL37, RBM20, SPATS2L, WRNIP1, SRFBP1, WNK1, EPB41L2, EIF4G2, IFT74, SNAP23, NUP133, KIF11, HSPA8, LRRC40, GLE1, CRK, ACLY, PGD, DCP1A, TAGLN2, FAM50A, TANC1, ABCB11, SPC24, INSR, DRC4, H2BC5, KRT19, RPL9, ALKBH5, GRWD1, CCDC12, RPS28, UNC45A, POLE, EIF2B4, ARTN, C10orf88, HSP90B1, RBM14, PFDN1, SETX, TDRD15, SNIP1, PLRG1, GPKOW, RPL34, TDRD6, HNRNPH3, ZNF771, CDC23, NDUFS3, NCOA6, TSR1, H2AC1, NUB1, PRKAG2, PRRC2C, ADCY3, HSPA9, NAT10, SMARCD1, BRD3, H2AC6, H2AC4, RPL23, TACC3, TUFM, CEP41, RBM25, RPL14, PIH1D1, CTSV, HSPA4, SARNP, SPAG5, HDAC2, EXOSC9, ATAD3A, RAN, UTP23, PUM3, REXO4, WWOX, NOMO3, ADAR, DDX42, ASF1B, MRPL30, SNRPF, NUDT21, NSA2, ASPM, MGA, BRAP, KIF1C, NAP1L1, GTF3C1, SOAT1, DEF6, LDHB, RAPH1, RPL31, TUBB, RPSA, CSDE1, N4BP1, DBNL, ELP5, TBC1D32, MRPL4, SRSF6, MRPS17, IMMT, CDK9, PSTPIP2, RAB10, NOL11, NUP35, KRT1, IPO11, KMT2B, ANKS1A, TPD52L2, TARBP2, AIMP2, EDF1, GSTO1, KPNA1, SNRPD1, RPL13A, COIL, MAP2K3, TARDBP, BRCC3, CHERP, PALM2AKAP2, EIF5A, CHMP2B, DSCAM, PHF6, EDC3, RPS3A, RPF1, ACTR3, LYRM7, XPO5, CHD7, EEF1G, EIF2S1, ELP4, HBS1L, JPT2, HAGH, TMEM41B, TBC1D15, DVL2, FKBP4, F7, FRMPD3, C1orf116, CDC73, DDX46, PHACTR4, ELAVL1, RPL19, EP400, TP53, PTMA, UHRF1, PAICS, NCAPH, SFPQ, APC, DBT, MRPL1, CCT8, ATPAF1, MMP28, PPAT, TJP2, MAGED2, MTDH, HNRNPH2, NUP42, TUBB6, PRR14L, PPP1R10, EDC4, TUBB2A, SNRNP200, MYO9A, HNRNPA0, DSP, PSD, WFS1, PSMB6, RSBN1, YWHAE, MRPL44, KRT5, PPP1R13B, ARHGEF12, COPG1, BLVRA, MAP4, KIF23, ACTL6A, TMED5, NACA, NUP153, NRBF2, HMGN2, MRPL47, PARP1, CKAP4, SNRNP70, SRSF3, PLEC, RPS5, MACROH2A1, NASP, CLNS1A, PHGDH, CENPV, RPS12, CDK12, MCMBP, YWHAB, LTK, OGDHL, C11orf98, RASSF8, ALMS1, SRPRA, DDB1, NUCKS1, NOP58, GATAD2A, GNB1, EHMT2, NCOA7, RPF2, TUT7, YTHDF2, NIFK, ECH1, CD2BP2, MAD2L1, SEC13, PKN2, PRPF4, CSTF3, GGACT, RPL30, RPL38, KDM3B, KRT2, BACC1, MCM5, RPL15, LARS1, RECQL5, PRPF3, SAFB, PHF3, CCDC178, NAA16, TBCE, XRCC6, TRIM9, RPL23A, SUPT16H, GIGYF2, NGDN, CIP2A, FCHO2, ENSA, CPSF4, RUVBL2, MBD1, ANKRD13D, ZNF134, C9orf50, LSG1, EXOSC3, SIN3B, SF3A1, CACTIN, PSMD2, JMJD1C, TTN, AIFM1, SCAF1, RBBP7, PWP1, ABCC6, GZF1, CHLSN, RIOX1, SMCHD1, PSMC6, NEMF, KIFC1, SMARCB1, RAI1, NOL8, PPP1CC, EXOC5, PSMB5, U2SURP, DNAH8, ANO2, CDCA2, CWC15, DDX23, FANCD2, RPL32, XRN2, RALBP1, ABCE1, BCLAF1, SH3PXD2A, H1-0, ATAD2B, RPL21, RPS10, RBL1, RPS27L, PPAN, UNC13B, WDHD1, PPIA, SAE1, H4C1, RPL22, TRA2A, PES1, ZNF676, SNX3, MAGI2, DCD, ZMYM2, PDZD2, NUDT1, TUBB2B, FXR2, ESYT1, CBLL1, SET, RPL35A, AAK1, USP20, KMT2D, AHSA1, ZBTB9, SLC3A2, RELA, RPL24, MCM2, TMEM38B, NXF1, FUBP1, KIF26B, KHDRBS1, ST13, DPYSL4, STOML2, VPS52, UFD1, RIF1, NEK9, NOP53, FHIP2A, RANBP2, PMFBP1, ACTR1A, PSMC3, CPSF1, MRPL23, SUB1, TOMM22, GAB1, EXOC3, MRE11, CBX2, CKAP2, TES, HIVEP2, H2AC21, HAT1, TCOF1, ADHFE1, IPO9, VCAN, THOC2, EZH2, STEEP1, ARFGEF3, PGAM1, HADHA, PA2G4, GDI2, TOP2A, PQBP1, FBXO45, NUP88, FAM161B, ZNF678, MPHOSPH6, EML1, RPS6, GTSE1, CCNT1, HNRNPU, POLR2B, BRD4, SNU13, ATXN2L, DPY30, GGA1, NLRP10, CAPZB, RPL8, SPOUT1, ATRX, MARCKSL1, PFN1, PPID, ASCC2, CDK1, WDR11, TRIR, AHSG, TRIP13, ANKHD1, ATP1A1, OSBPL9, POLR2E, LSM2, CEP131, FBL, GTF2F2, SUMO2, DNAJA3, AP3S1, CDS2, UPF3B, PAK2, KIFBP, MYO5A, GPALPP1, ABCG2, UCKL1, ALDH1A2, PYCR1, EXOSC6, LUZP1, ZNF512, MCF2, HNRNPM, DDX39B, PPP6R3, PPIH, PABPC1, TXLNB, BAZ1A, SEPTIN9, AFDN, YLPM1, STMN1, YTHDC1, NSD3, TRIP11, PRDX6, CHD8, ANKMY1, NMD3, HNRNPK, DNM1L, ACACB, SEC16A, ARHGEF2, GTPBP4, CAP1, GPATCH11, MYL12A, CASQ1, ZNF316, RPN2, GNAS, ANLN, TNIK, EIF4E, CCDC137, PPP2R2B, BOP1, CCT6A, ENAH, PARK7, DHX8, FUS, TKT, SF3B5, ASCC3, CTPS1, RTRAF, MRPS2, ZNF45, ELP1, CUL4B, ARID3B, UBAP2, MAP1B, RYR2, HBA1, DSN1, UBA2, MRPL49, ATP1A3, HNRNPA2B1, ELOB, ZNF585A, KRT8, ZNF687, ENO1, SLC1A5, LASP1, ACTG2, AASDHPPT, HSD17B4, SRRM1, EIF2S3, ARPIN, EEF1A2, PRPF6, FASN, CLINT1, DDX10, TCEAL9, MAP7, GCN1, XRCC1, GSE1, BICRA, WDR82, SEPTIN8, RPL26, MRPS16, PAK4, ITSN2, ACSL4, ENTPD8, CHMP4B, DVL3, YTHDF1, SLC39A7, CPSF7, GTF3C2, MPRIP, HSPH1, DNAJC8, QRICH2, CLMN, MARCKS, MASTL, SBDS, MACROH2A2, EIF4G3, ANXA2, MRPL3, RPS7, RCOR1, FOCAD, PPM1G, STAU1, MTAP, ZCCHC8, AMPD3, POGZ, ZNF283, EEF1A1, POLR2H, TUFT1, EIF3G, NOLC1, UBFD1, HK1, ZNF622, CEP290, SMC6, PSPC1, C1orf52, EIF3I, RACGAP1, SUPT5H, TNPO3, CSNK2B, DNAJB1, RPS16, HSPA5, HDGF, RPL18A, CBX8, AKAP8L, RTCB, C1D, RPL3, STAT1, RPL26L1, SLU7, ZKSCAN3, MRPS5, DCTN2, DHCR7, CORO1B, AIDA, RFX7, YY1, TMF1, CEP350, ALDOA, CYBA, CDC26, TRIM21, GRSF1, HSD17B10, NUP205, CCT5, TRIP12, EBF4, HCFC1, KIF20A, AP3D1, TSFM, TBPL1, ELL, CTCFL, PCBP1, SPECC1L, LPP, DRG1, TAF5, PRSS35, ZFP3, ING3, RPL35, UBE2M, TP53BP2, MRPL2, SRSF7, PYCR2, USP39, TBL1XR1, ZC3H4, BCL9, ZNF292, RBBP5, SCIN, MRPS6, STK10, TMEM33, NOP2, GDPD3, RFX1, ADH7, RRP1B, ARHGEF19, LRBA, HEATR1, RFLNB, SEC23B, MAPRE2, DGCR8, YTHDC2, PEX14, EHHADH, MAP2K1, VIM, PHB1, PHF8, EPB41, EXOSC4, NOP10, SLC25A3, MRPS34, ZNF12, ABCB10, SURF6, SERPINH1, TUBA1B, NDUFS2, RCN2, ARFGAP2, SRSF10, PLEKHA1, PCNT, RPL11, IGF2BP2, PDCD11, ADAM17, RPA1, PCMT1, EFCAB13, EHMT1, HNRNPUL2, YWHAQ, EXT1, IFIT5, ZNF148, EPRS1, SF3B1, NDRG1, MRPL41, NME1, CDK7, FAU, NANS, CDK2, NMT1, PLS1, MYH6, GEMIN6, NUP62, RSL24D1, H1-2, NUP50, PHF10, DHX29, SP3, AXIN1, SLC35F6, GPRIN1, SNW1, DLG5, DIDO1, FHL1, UXT, POLR2C, CAST, RTTN, CEP55, UTP11, MCM6, GADD45GIP1, FIP1L1, NYNRIN, MYO1B, SND1, ABCF1, DLD, RNGTT, DHX15, ARID1A, SBNO1, PSME3, LRRK1, PDLIM5, DDX56, MRPS31, FXR1, RPS18, SBSN, RBM41, ABCD3, DDX50, SMARCA1, CPSF2, HELLS, AK6, ERBIN, TIPRL, MRPS18C, SKA3, USP10, MOB4, HGS, UBA1, CSNK1E, XAB2, COPS8, EIF2B5, ERH, DCP1B, CABIN1, IPO7, ZFP62, TIMM44, CHD5, HECTD4, DNAAF10, GNL3, AGTPBP1, PRPF8, MROH1, XYLT1, SMARCA5, RBFOX2, ATF1, TOR1A, YWHAG, MORC3, MDH2, POLA1, SENP6, IRS4, PLS3, HERC2, NAP1L4, YWHAZ, SEC22B, TSLIG3B, REPS1, RPRD2, KTN1, SERPIND1, TMPO, SLC25A5, FASTKD2, GEMIN4, NAA10, UPF1, BRIX1, ZKSCAN4, DDX24, PHB2, AP1M1, PRDX3, SMARCA4, ADNP, DNAJC21, TAF1L, PSMD3, DARS1, RPL36, MSH6, GPHN, OGT, NUFIP2, ZNF700, RAB6A, YBX3, GIT1, USP36, AKAP17A, EMD, RPS17, TRAP1, FUBP3, DDX3X, FLNB, CHAMP1, LRRTM2, CCAR1, CENPE, RPS8, WASHC4, RPL39, DIAPH1, MRPS30, NOL12, RAB3GAP2, COL12A1, KIF22, PGAM5, CNP, SLC25A1, PCCA, PSMB4, FRG1, GTF2A1, RANBP3, BRMS1L, NPM3, GTPBP1, SUZ12, GSPT1, SRP14, ST6GAL1, GMPS, TFDP1, RPS19, COPS6, HYOU1, ZHX3, RPS3, PHRF1, CKB, HSPE1, ASH2L, NSF, RIOK1, DST, ZC3H13, PDCD5, ZNF248, SEC31A, POP1, PPP4R2, PRCC, LEMD3, CLASP2, PPP1R2, COXFA4, PTBP1, RBM39, RYR3, PRKAA2, AFAP1L2, MRPS9, UBAP2L, PCF11, TUBAL3, HDAC5, GNL2, CLIC4, STT3A, GRIPAP1, SUGP1, CFAP20DC, SHMT1, SACS, CACNA1I, RPN1, ITSN1, TRIP6, SRSF11, OTOL1, TUBG1, NELFA, DICER1, DIABLO, PABPC4, ZBTB35, GLUD1, RRP8, ILF2, ZEB1, DNAJA2, RPP30, CIAPIN1, MRPL12, SH3GLB2, RPL18, RBM15, KRI1, SRP9, CACYBP, CAPZA2, HERPUD1, RPL10, NIPBL, HDAC1, PXN, OBSCN, TAF6, SNAP29, H1-10, DSG2, TNRC6B, DNAJA1, SAP130, RPL13, UTRN, CTTN, MCM7, EIF2S2, CCT7, MYO15A, TNIP1, TACC1, NONO, SPART, CYP2C9, ANKRD28, BLTP3A, RPS25, ACTB, KIF16B, DKC1, PCNA, TCF25, GEMIN5, CDH8, COPZ1, GTF2A2, TCERG1, SIN3A, NCBP3, PPA1, TBR1, HLTF, HNRNPR, ZFR, SLC12A2, GOLGA6L9, BRIP1, RBMS1, PKM, RPS24, SRSF4, LAS1L, MRTFB, IDI2, IQGAP2, KLC1, PCCB, ACACA, CCT2, PTCD3, EVPL, COPS4, ZMAT1, AURKAIP1, SRRM2, UTP14A, SHTN1, ARID3A, ISYNA1, USP11, USP15, DYNC1LI2, SPEN, LIMA1, KIF4A, SUGP2, RPS13, DHRS12, CDKL5, TRIM25, PINX1, SKIC8, SLC25A13, INPP5F, CCDC50, MSH2, DDX4, CDV3, RACK1, YEATS2, RPL29, ZNF638, NEBL, HRH4, PEG10, XPOT, ARCN1, PFDN6, BAZ1B, ALDH18A1, PRPF19
Column: 42003_2025_9385_MOESM5_ESM.xlsx-unfiltered-Unnamed_4

Paper: PMC12764886
